Paper: PMC8085193
Gene lists read by software from the paper's tables and supplementary files (Rummagene). Names were converted to human gene symbols, whatever the organism studied; row order is not kept.

Column: 41598_2021_Article_88803.nxml--Gene_ID
Caption: between resolved and uninvolved healthy sites. Based upon existing data from cross-sectional human gingival transcriptomes**5**  Targeted biomarkers for periodontal lesion phases reported as diagnostic biomarkers for various inflammatory and non-inflammatory diseasesALOX12BCRNNCSF3RCXCL6CXCL8 (IL-8)ESM1HPGDMMP1NID1PXDNTFPITNFRSF19SERPINE2TLR4ADAM12KRT1MIR223MUC4NOX4PLATTEKHAS2CD36KYNUGREM1FPR3SERPINE1CEACAM8HGFNID2SELLSFRP4THBS1TREM1
Genes (104): AADAC, FPR3, RUBCNL, CYP4F3, DYSF, KRT24, EGR1, SULF1, PRR9, ALOXE3, RTP3, MSMO1, RGS18, LCE3C, KRT15, SFRP4, CD177, RPTN, ARSF, PLAT, ALAS2, PLAU, MTHFS, TENT5C, SERPINB13, CCDC9, MUC4, CXCL6, FAM178B, NOX4, NAIP, SERPINB5, BCAT1, ALOX12B, SELL, KLK5, KRT1, TFPI, SLC2A14, ADAM12, SERPINE2, SLAMF6, THBS1, NID1, KLHL6, HPGD, KRT10, HAS2, JCHAIN, LIPM, IL1B, TLR4, ZNF337, VWF, MZB1, NID2, TREM1, FOS, KRT75, AKR1C3, OR6K6, MMP1, TGM2, IL33, ADAMTS9, ESM1, CXCL8, WFDC12, TEK, TNFRSF19, KYNU, DSC1, CXCR1, PLAC8, SLC15A1, NLRP12, GREM1, BANK1, ESYT3, BLK, CD36, SIRPB1, SLC11A1, KRT76, CTSL, LILRA2, CSF3R, SPINK9, PXDN, PTGS2, CRNN, ODAM, GLI3, UTS2B, LST1, GSDMA, HGF, KRT8, ACTA2, TLR2, SERPINA3, COL4A2, CDSN, DRAM1

Column: 41598_2021_Article_88803.nxml--Gene_cluster
Genes (19): TNFRSF19, SLAMF6, PXDN, CSF3R, CXCL8, TFPI, HPGD, CRNN, KRT76, DRAM1, MMP1, DSC1, CD177, SIRPB1, ESM1, CXCL6, ALOX12B, SERPINE2, NID1

Column: 41598_2021_Article_88803.nxml--Unnamed_2
Genes (11): HAS2, MUC4, TEK, RUBCNL, PLAT, ADAM12, CTSL, TLR4, KRT1, BLK, NOX4

Column: 41598_2021_Article_88803.nxml--Unnamed_4
Genes (15): KYNU, CYP4F3, FPR3, CXCR1, KRT24, GREM1, COL4A2, CD36, DYSF, MZB1, EGR1, LST1, SERPINB5, PTGS2, SLC2A14

Column: 41598_2021_Article_88803.nxml--Unnamed_6
Genes (18): HGF, CDSN, BCAT1, CLDN10, TREM1, COL4A1, SERPINE1, SFRP4, NID2, SELL, TENT5C, ST6GALNAC4, COL15A1, LCE3C, TGM2, BANK1, CEACAM8, THBS1

Column: 41598_2021_Article_88803.nxml--Protein
Genes (32): CRNN, MUC4, PXDN, HPGD, NID2, TFPI, KYNU, HGF, CD36, GREM1, CEACAM8, PLAT, MMP1, SERPINE1, ADAM12, KRT1, SERPINE2, TREM1, TEK, NOX4, ALOX12B, TNFRSF19, CSF3R, SFRP4, SELL, THBS1, NID1, ESM1, CXCL6, HAS2, FPR3, TLR4
